Gene lists read by software from the paper's tables and supplementary files (Rummagene). Names were converted to human gene symbols, whatever the organism studied; row order is not kept.

Genes (9): AKT1, EGFR, IL2, MAPK3, MMP9, PPARG, PTGS2, SRC, VEGFA
Column: 12931_2023_2637_MOESM2_ESM.xlsx-Binding_energy-Gene_name
Caption: disease-related genes, we identified 58 common targets of baicalein and asthma (Fig. 2A, Table **S2**)  Supplementary Material 2: Table S2. Degree of Gene pathway network

Genes (35): ACP1, ADORA2A, AKT1, ALOX15, ALOX5, CBR1, CREB1, CYP1A2, CYP3A4, EGFR, FLT3, IL2, KIT, MAOA, MAPK1, MAPK3, MET, MMP2, MMP9, MYLK, NLRP3, NOS2, PGF, PIK3CG, PLA2G2A, PLA2G4A, PLAU, PTGS1, PTGS2, PTPN6, SLC9A1, SMAD3, SRC, SYK, VEGFA
Column: 12931_2023_2637_MOESM3_ESM.xlsx-Pathway-gene-Gene_name
Caption: < 0.05, including 1202 molecular processes, 28 cellular components, and 72 molecular functions (Table **S3**)  Supplementary Material 3: Table S3. Gene Ontology

Genes (56): ABCB1, ABCC1, ACP1, ADORA1, ADORA2A, ADORA3, AKR1B1, AKT1, ALOX15, ALOX5, APEX1, ARG1, CA4, CBR1, CFTR, COMT, CREB1, CYP1A2, CYP3A4, EGFR, ESRRA, FLT3, IL2, KIT, MAOA, MAPK1, MAPK3, MET, MMP12, MMP2, MMP9, MYLK, NLRP3, NOS2, ODC1, PGF, PIK3CG, PLA2G2A, PLA2G4A, PLAU, PLK1, POLH, PPARG, PRKDC, PTGDR2, PTGS1, PTGS2, PTPN6, SELL, SELP, SLC9A1, SMAD3, SRC, SYK, TERT, VEGFA
Column: 12931_2023_2637_MOESM4_ESM.xlsx-Sheet1-Gene_name
Caption: of 123 KEGG pathways were found to be significantly enriched (p < 0.05, Table **S4**)  Supplementary Material 4: Table S4. KEGG pathway

Genes (111): A4GALT, ACE, ACKR3, ADORA1, ADORA2B, ADRA2C, ADRB1, ADRB2, ADRB3, ALDH7A1, ALOX5, ALOX5AP, ANGPT1, ANGPT2, AOC3, ATP2A2, BDKRB2, CA4, CALCA, CAMP, CBR1, CCL2, CCR3, CCR4, CFB, CHRM2, CHRM3, CHRM4, CHRM5, CHRNA7, CSF2, CSF2RB, CTSB, CTSK, CTSL, CTSS, CXCR2, CYP26A1, CYSLTR1, CYSLTR2, DRD2, ESRRA, F2, HR, HRH1, HRH4, IL13, IL13RA2, IL17A, IL17RA, IL33, IL4, IL4R, IL5, IL5RA, IL9, ITGA4, ITGA5, JAK2, JAK3, KCNMA1, KCNMB4, LTB4R, LTB4R2, MAP3K9, MC4R, MCL1, MICU1, MME, MMP12, NOS2, NR3C1, PDE3A, PDE4A, PDE4B, PDE4D, PDE5A, PLA2G1B, PRSS1, PTAFR, PTGDR, PTGDR2, PTGER3, PTGER4, PTGIR, PTGS2, PTK2B, ROS1, SCN10A, SCN9A, SELE, SELL, SELP, SERPINC1, SERPINE1, SYK, TACR1, TACR2, TACR3, TBXA2R, TBXAS1, TLR7, TLR9, TNF, TNFRSF4, TOP2A, TRPV1, TSLP, TYK2, UTS2R, VIPR1
Column: 12931_2023_2637_MOESM6_ESM.xlsx-Targets_of_asthma-TTD_134
Caption: MMP9, IL2, MAPK1, which were considered to be the top 10 hub genes (Table **S6**)  Supplementary Material 6: Table S6. Scores of PPI network by cytoHubba

Genes (181): ABCA1, ACTA2, ACTG2, ADH1C, ADH5, ADRB2, ALG9, ALMS1, ALOX5, ALOX5AP, ARPC1B, ATXN2, C3AR1, C5, CAPN10, CARD11, CASP8, CAV3, CBX5, CCL24, CCR3, CCR5, CCR6, CD274, CD74, CDHR3, CDSN, CFTR, CHI3L1, CHIA, CISH, CLCA1, CLEC1A, CLEC7A, COL5A1, CPN1, CX3CR1, CXCL12, CXCR1, CYSLTR2, DAP3, DDX41, DENND1B, DOCK8, DPP10, ELOVL4, FABP4, FCER1A, FCGR2A, FCGR2B, FKBP5, FLG, FLG2, GABRA2, GABRB2, GAD1, GAD2, GATA3, GBA1, GLCCI1, GRHL2, GTF2H5, H3C1, HAVCR1, HDAC3, HLA-C, HLA-DRB1, HLA-G, HNMT, HPS1, HRH1, ICOS, IFNG, IFNGR1, IFT172, IL10, IL11RA, IL12B, IL13, IL17F, IL25, IL31, IL33, IL4, IL5, IL6R, IL9, IPO8, IRAK3, IRF4, IRGM, ITGB6, JAK1, JAML, KCNMB1, KCNMB2, LEP, LRBA, LTA, LTB4R2, LTC4S, LY96, MARCKS, MGP, MIA3, MMP1, MMP12, MS4A2, MTOR, MUC5AC, MUC5B, MUC7, MYL3, NCKAP1L, NFKB1, NFKB2, NKAIN2, NOD1, NPSR1, NR1I2, ORMDL1, ORMDL2, PDCD1LG2, PDE11A, PDE4D, PEX5, PGM3, PHF11, PLA2G4A, PLA2G7, PLG, POSTN, PPCS, PTAFR, PTEN, PTGDR2, PTGER3, PTPN6, RIC1, RUNX3, SART1, SATB1, SCGB1A1, SCGB3A2, SCN11A, SDCCAG8, SELP, SETDB2, SIK3, SLC11A1, SNCA, SP110, SPINK5, SPRR2A, SPRR2B, STAT4, STAT6, STIM1, TALDO1, TAS2R10, TAS2R14, TAS2R31, TBP, TGFBR1, TIRAP, TLR2, TLR3, TLR4, TNC, TNF, TNFRSF4, TNFSF10, TNIP1, TPT1, TRAF5, TRAIP, USP38, VDR, VEGFA, VPS51, WDR19
Column: 12931_2023_2637_MOESM6_ESM.xlsx-Targets_of_asthma-OMIM_185
Caption: MMP9, IL2, MAPK1, which were considered to be the top 10 hub genes (Table **S6**)  Supplementary Material 6: Table S6. Scores of PPI network by cytoHubba

Genes (1335): ABAT, ABCA12, ABCA3, ABCB1, ABCB4, ABCC1, ABCC8, ABCF2, ACE, ACLY, ACP1, ACRV1, ACTA2, ACTB, ACTL6A, ACVRL1, ADA, ADAM33, ADAM8, ADAMTSL1, ADAR, ADCY10, ADCY9, ADCYAP1, ADIPOQ, ADM, ADORA1, ADORA2A, ADORA2B, ADORA3, ADRA1A, ADRA1B, ADRB1, ADRB2, ADRB3, AFF2, AFF4, AGPS, AGTR1, AHSA1, AICDA, AIM2, AK2, AKAP13, AKR1B1, AKT1, ALAD, ALB, ALDH18A1, ALG11, ALG12, ALG14, ALMS1, ALOX12B, ALOX15, ALOX5, ALOX5AP, ALOXE3, AMBP, AMFR, AMY1A, ANKAR, ANKRD26, ANO1, ANO2, ANP32A, ANP32B, ANXA1, ANXA2, ANXA5, ANXA6, APC, APEX1, AQP3, AREG, ARG1, ARG2, ARL2, ARL6, ARSA, ARSB, ARSF, ARSH, ARSL, ARVCF, ASAH1, ASAH2, ASCC1, ASIC1, ASIC2, ASPRV1, ASTN2, ASXL1, ATF6, ATP12A, ATP4A, ATP7A, ATRIP, AVPR1A, AVPR1B, BBIP1, BBS1, BBS10, BBS12, BBS2, BBS4, BBS5, BBS7, BBS9, BCL11B, BCL7B, BCR, BDNF, BEST1, BGLAP, BHLHE40, BMP6, BPI, BPIFA1, BPIFB1, BRAF, BRCA2, BTD, BUD23, C19orf12, C3, C5AR1, C5orf46, CA4, CALB2, CALCA, CALCOCO2, CALR, CAMP, CANX, CAPN10, CAPN14, CARD11, CARMIL2, CASP1, CASP10, CASP14, CASP3, CASP8, CAT, CAV1, CBL, CCDC28B, CCK, CCKAR, CCKBR, CCL1, CCL11, CCL13, CCL17, CCL18, CCL2, CCL20, CCL22, CCL24, CCL26, CCL27, CCL3, CCL4, CCL5, CCL7, CCN2, CCND1, CCR10, CCR3, CCR4, CCR5, CCR6, CCR8, CD14, CD19, CD2, CD209, CD274, CD28, CD34, CD36, CD4, CD40, CD40LG, CD44, CD5, CD63, CD69, CD79A, CD80, CD83, CD86, CD8A, CD9, CDC42, CDC5L, CDH1, CDH26, CDHR3, CDKN1C, CDKN3, CDON, CDSN, CDX2, CEACAM3, CEACAM5, CEACAM6, CELA3B, CENPL, CEP19, CEP290, CEP295, CEP78, CEP97, CERK, CERS1, CES1, CES2, CETN2, CFHR2, CFLAR, CFTR, CGAS, CHAT, CHD6, CHGA, CHI3L1, CHIA, CHIT1, CHUK, CLC, CLCA1, CLCA2, CLCA4, CLCN2, CLCN3, CLCN4, CLCN5, CLEC1A, CLEC5A, CLEC7A, CLIC2, CMA1, COBL, COL1A2, COL26A1, COL2A1, COL3A1, COL5A1, COL5A2, COL6A5, COMT, COPA, COX4I2, CP, CPA3, CPA4, CPB2, CPN1, CPSF4, CR1, CREB1, CREBBP, CRH, CRHR1, CRHR2, CRIPTO, CRKL, CRLF2, CROCC, CRP, CSF1, CSF2, CSF3, CSK, CSN1S1, CSN3, CSTA, CTHRC1, CTLA4, CTNNA3, CTNNB1, CTRL, CTSE, CTSG, CUL7, CX3CR1, CXCL1, CXCL10, CXCL11, CXCL12, CXCL2, CXCL5, CXCL8, CXCL9, CXCR1, CXCR2, CXCR3, CXCR4, CYP1A2, CYP2C19, CYP2C9, CYP3A4, CYP3A5, CYP4F22, CYSLTR1, CYSLTR2, DAB2, DAOA, DCAF11, DCD, DCLRE1C, DCTN4, DDB2, DDIT3, DDX41, DEFB1, DEFB103A, DEFB103B, DEFB4A, DENND1B, DERL1, DERL2, DESI2, DGKE, DISP1, DLL1, DMBT1, DNAH8, DNAJB1, DNAJC13, DNAJC3, DNAJC5, DNASE1, DNASE1L3, DNASE2, DOCK8, DOP1A, DPEP2, DPP10, DRC7, DRD1, DRD2, DRD3, DRD4, DSC1, DSG1, DYNC2H1, DYNLT1, EDN1, EDNRA, EEF2KMT, EFEMP2, EFL1, EGF, EGFR, EHD1, EHMT1, EIF2AK2, EIF2S1, EIF2S3, EIF4E, EIF4H, ELANE, ELN, ELOA, ELOVL4, EML4, ENO2, ENPP3, ENTPD1, EP300, EPC2, EPHX1, EPPIN, EPRS1, EPX, ERCC2, ERCC3, ERCC6, ERLEC1, ERLIN1, ERLIN2, ERMP1, ERN1, ERVW-1, EVPL, EXO1, EZR, F2, F2R, F2RL1, F2RL3, F3, F7, F8, F9, FADD, FAF2, FAM111B, FAM120AOS, FAM120C, FAM216A, FAM76B, FAM81B, FAR1, FARSB, FAS, FASLG, FBLN5, FBN1, FBN2, FCER1A, FCER1G, FCER2, FCGR1A, FCGR2A, FCGR3A, FECH, FGA, FGF14, FGF18, FGF7, FGF8, FGFBP2, FGFR1, FIG4, FIP1L1, FKBP14, FKBP5, FLG, FLG2, FLNA, FLT1, FLT3, FMR1, FN1, FOXH1, FOXJ1, FOXP3, FURIN, FUS, G6PC3, G6PD, GABBR1, GABRA3, GAD1, GAD2, GAL, GALC, GALNS, GALR1, GAPDH, GAS1, GAS2, GAST, GATA1, GATA3, GBA1, GC, GCG, GCLC, GFAP, GGT1, GGTLC3, GHITM, GHRH, GHRL, GJB1, GJC1, GJC2, GLA, GLCCI1, GLI2, GLRB, GLYATL1, GMCL1, GMPPA, GNB3, GNE, GNPAT, GNRH1, GNS, GOPC, GP1BA, GP1BB, GP5, GP6, GP9, GPC3, GPT, GPT2, GPX7, GREM1, GRHL2, GRK5, GRM7, GRP, GSN, GSR, GSTM1, GSTM3, GSTP1, GTF2H2, GTF2H4, GTF2H5, GUCA2A, GUCY2C, GUSB, GZF1, GZMA, GZMB, H2AC18, H2AC20, H2BC21, H3-7, H4C1, H4C11, H4C12, H4C13, H4C14, H4C15, H4C2, H4C3, H4C4, H4C5, H4C6, H4C8, H4C9, HAO1, HAPLN2, HARS1, HAVCR1, HAVCR2, HBG2, HCFC1, HCRTR1, HDAC1, HDAC2, HDAC4, HDAC8, HDC, HERC2, HERC5, HFE, HGSNAT, HIF1A, HIRA, HLA-B, HLA-DOA, HLA-DPA1, HLA-DPB1, HLA-DQA1, HLA-DQA2, HLA-DQB1, HLA-DRA, HLA-DRB1, HLA-G, HLCS, HMGA2, HMGB1, HMOX1, HNF1B, HNMT, HP, HRH1, HRH2, HRH4, HRNR, HS1BP3, HS2ST1, HSP90AA1, HSPA4, HSPA5, HSPA8, HSPB1, HSPD1, HSPE1, HSPG2, HSPH1, HTR1A, HTR1B, HTR2A, HTR2C, HTR3A, ICAM1, ICAM3, ICOSLG, IDO1, IDS, IDUA, IFI16, IFI27, IFIH1, IFITM3, IFNA1, IFNA2, IFNAR1, IFNB1, IFNG, IFNGR1, IFRD1, IFT172, IFT27, IFT74, IFT80, IFT88, IGF1, IGF2, IGFBP3, IGSF3, IK, IL10, IL10RA, IL11, IL12B, IL12RB1, IL12RB2, IL13, IL13RA1, IL13RA2, IL15, IL16, IL17A, IL17D, IL17F, IL18, IL18R1, IL1A, IL1B, IL1R1, IL1RN, IL2, IL21R, IL2RA, IL2RB, IL3, IL31, IL31RA, IL33, IL33R, IL4, IL4R, IL5, IL5RA, IL6, IL6R, IL6ST, IL7, IL9, IL9R, INS, INVS, IQCB1, IRAK3, IRF3, IRF4, IRF5, IRF7, ISG15, ITCH, ITGA2, ITGA2B, ITGA3, ITGA4, ITGAM, ITGB2, ITGB3, ITK, IVL, IVNS1ABP, JAK1, JAK2, JMJD1C, JUN, KAT2A, KAT2B, KAT5, KAT6A, KAT6B, KATNB1, KCNJ1, KCNJ11, KCNN4, KCNQ1, KDM1A, KDM1B, KDM4C, KDM5C, KDM6A, KIF3A, KIF7, KIR3DL3, KIT, KITLG, KLK14, KLK3, KLK4, KLK5, KLK6, KLK7, KLRG1, KMT2D, KNG1, KPNA3, KPNA5, KPNB1, KRT1, KRT10, KRT13, KRT14, KRT16, KRT18, KRT24, LACTB, LALBA, LAMP2, LAPTM4A, LAT, LAT2, LBP, LCE3B, LCN2, LCOR, LEP, LGALS3, LIFR, LIG4, LMX1B, LNX1, LOC102724197, LORICRIN, LPL, LPO, LRBA, LRRK2, LTA, LTA4H, LTB4R, LTBP1, LTBP4, LTC4S, LTF, LYAR, LYN, LZTFL1, M6PR, MAGOHB, MAOA, MAPK1, MAPK14, MAPK3, MARCO, MASP2, MAT2A, MAVS, MB, MBL2, MBP, MBTPS1, MDM2, MECP2, MEI1, MEN1, MET, MFAP5, MGAM, MIA3, MIF, MIP, MITF, MKI67, MKKS, MKS1, MLKL, MLN, MME, MMP1, MMP12, MMP2, MMP3, MMP7, MMP8, MMP9, MOGS, MORC3, MPL, MPLKIP, MPO, MPZ, MRGPRX2, MS4A2, MSMO1, MSR1, MT-ATP6, MT-CO1, MT-ND1, MTERF4, MTOR, MUC1, MUC4, MUC5AC, MUC5B, MUC6, MUC7, MX1, MX2, MYBPC1, MYD88, MYH10, MYH11, MYH14, MYH7, MYH9, MYLK, MYO18A, MYO5B, NACA, NAGLU, NAGS, NANS, NARS1, NAT2, NBEAL2, NCBP1, NCBP2, NCKAP1L, NEK9, NELFA, NEMP2, NETO1, NEU1, NEXMIF, NF2, NFKB2, NFKBIA, NGF, NHEJ1, NHERF1, NHERF2, NHERF4, NIPAL4, NIPBL, NKX2-1, NLRP3, NLRX1, NOD1, NOD2, NODAL, NOS1, NOS2, NOS3, NOTCH1, NOTCH2NLC, NPHP1, NPHP3, NPHP4, NPPA, NPPB, NPSR1, NPTN, NPY, NPY5R, NR3C1, NRAS, NSD1, NSMCE3, NSUN2, NSUN5, NSUN6, NSUN7, NTF3, NTRK1, NTRK3, NTS, NUP98, NXF1, OBSL1, ODAD3, ODC1, OPRM1, OR4D10, OR8K3, ORMDL2, ORMDL3, P2RX3, P2RY12, P2RY2, PABPN1, PACRG, PAF1, PAFAH1B1, PAGR1, PATJ, PCNT, PCSK1, PCSK1N, PDCD1, PDCL, PDE4A, PDGFB, PDGFRA, PDGFRB, PDP1, PDPN, PDZK1, PEPD, PEX5, PEX5L, PEX7, PF4, PGA3, PGAM5, PGC, PGF, PGM3, PHB1, PHF11, PHF6, PHYH, PI3, PIK3C2A, PIK3CB, PIK3CG, PITPNM1, PITX2, PKD1, PLA2G2A, PLA2G7, PLA2R1, PLAG1, PLAU, PLCG2, PLCZ1, PLEKHG1, PLG, PLK1, PLOD1, PLRG1, PML, PNMT, PNPLA1, PNPLA3, POLE2, POLH, POLN, POMC, POSTN, PPARG, PPBP, PPIA, PPL, PPP1R35, PPY, PRG2, PRKCA, PRKDC, PRKG1, PRKG2, PRKN, PRL, PRODH, PRPF19, PRR11, PRSS1, PRSS8, PRTN3, PSIP1, PSMA1, PSMA2, PSMA3, PSMA4, PSMA5, PSMA6, PSMA7, PSMA8, PSMB1, PSMB2, PSMB3, PSMB4, PSMB5, PSMB8, PSMB9, PSMC2, PSMC3, PSMC4, PSMC5, PSMC6, PSMD1, PSMD11, PSMD12, PSMD14, PSMD2, PSMD3, PSMD4, PSMD7, PSMD8, PSME2, PSORS1C1, PTCH1, PTGDR, PTGDR2, PTGER2, PTGS1, PTGS2, PTK6, PTK7, PTPN11, PTPRC, PTX3, PYY, RAB11A, RAB11B, RAB39B, RAB3D, RAB5A, RALYL, RANBP2, RAPGEF3, RASGRP4, RBP4, RCOR1, RECQL4, REG3A, RET, RFLNB, RGS2, RHCE, RIC1, RIGI, RIPK1, RIPK3, RLBP1, RLN1, RNASE2, RNASE3, RNASEH2A, RNASEH2B, RNASEH2C, RNASEL, RNF185, RNF5, RNMT, ROM1, RPGR, RPGRIP1L, RPIA, RPS27A, RPS6KA3, RPTN, RREB1, RRP1B, RSAD2, RTRAF, RTTN, RUNX1, RYR2, S100A7, S100A8, S100A9, SALL1, SALL3, SAMHD1, SCGB1A1, SCGB2B2, SCGB3A2, SCN10A, SCN11A, SCN4A, SCN5A, SCN9A, SCNN1A, SCNN1B, SCNN1G, SCP2, SDAD1, SDCCAG8, SDHB, SDHD, SDK2, SEC24C, SEC61A1, SELE, SELL, SELP, SENP8, SEPTIN5, SERPINA1, SERPINA3, SERPINA6, SERPINB1, SERPINB4, SERPINB8, SFTPA1, SFTPA2, SFTPB, SFTPC, SFTPD, SGK1, SGMS1, SGSH, SHE, SHH, SI, SIGLEC5, SIGLEC8, SIK3, SIX3, SLAMF7, SLAMF8, SLC11A1, SLC12A2, SLC18A2, SLC22A2, SLC22A3, SLC25A6, SLC26A2, SLC26A3, SLC26A4, SLC26A8, SLC26A9, SLC27A5, SLC2A10, SLC35A3, SLC35C1, SLC44A1, SLC4A4, SLC4A5, SLC4A7, SLC6A11, SLC6A14, SLC6A17, SLC6A2, SLC6A3, SLC6A4, SLC9A1, SLC9A3, SLPI, SMAD2, SMAD3, SMAD4, SMAD6, SMARCA2, SMARCA4, SMCHD1, SMN1, SMN2, SMPD1, SMPD2, SMPD3, SMPDL3B, SMTN, SMU1, SNAP29, SNCA, SOCS1, SOCS3, SOD1, SOD2, SOD3, SP1, SPINK1, SPINK5, SPINK9, SPRR2B, SPTBN2, SRC, SRCAP, SRSF2, SRY, SST, STAP2, STAT1, STAT3, STAT5A, STAT5B, STAT6, STAU1, STING1, STPG3, STS, STUB1, STX1A, STXBP1, SUFU, SULT1A3, SUMF1, SUOX, SUZ12, SYK, SYP, TAC1, TACR1, TACR2, TALDO1, TANC1, TAP1, TAP2, TAS2R38, TBCK, TBK1, TBX1, TBX21, TBXA2R, TDRD3, TENM4, TERT, TET2, TF, TFAP2A, TFRC, TGFB1, TGFB2, TGFB3, TGFBR1, TGFBR2, TGIF1, TGM1, TGM2, TGM3, TGM5, THBD, THPO, TIMP1, TKT, TLR1, TLR10, TLR2, TLR3, TLR4, TLR5, TLR6, TLR7, TLR9, TM6SF2, TMC4, TMEM132D, TMEM178A, TMEM216, TMEM67, TMEM79, TMPO, TMPRSS2, TNF, TNFRSF10A, TNFRSF1A, TNFRSF8, TNFSF10, TNFSF13B, TNNT1, TNP1, TOP3B, TOR1A, TOR1B, TP53, TPH1, TPH2, TPMT, TPP2, TPSAB1, TPT1, TRAIP, TRAPPC2B, TRAPPC3, TREX1, TRH, TRIM25, TRIM32, TRPV1, TRPV4, TSC1, TSC2, TSHZ1, TSLP, TSPO, TTC28, TTC38, TTC8, TTLL1, TTN, TUBB1, TUBB6, TUBG1, TULP4, TUT1, TXK, TXN, U2AF1, UBC, UBE2J1, UBE2L3, UBE3B, UBXN11, UFD1, UPK1A, USB1, USP7, UVSSA, VAX2, VCAM1, VCP, VDAC1, VDR, VEGFA, VIP, VPS13B, VPS37A, VPS51, VTN, VWF, WAC, WAS, WDPCP, WDR19, WDR46, WDR87, WHRN, WTIP, XBP1, XPO1, XRCC4, ZBP1, ZDHHC24, ZIC2, ZMYM2, ZMYM3, ZNF181, ZNF236, ZNF30, ZNF331, ZNF469, ZNF516, ZNF599, ZNF750
Column: 12931_2023_2637_MOESM6_ESM.xlsx-Targets_of_asthma-Genecards_1503
Caption: MMP9, IL2, MAPK1, which were considered to be the top 10 hub genes (Table **S6**)  Supplementary Material 6: Table S6. Scores of PPI network by cytoHubba

Genes (11): CRYZ, GLO1, NQO1, PLA2G2A, PPARA, PPARG, PTGDR2, PTGR2, PTGS1, PTGS2, VKORC1
Column: 12931_2023_2637_MOESM6_ESM.xlsx-Targets_of_baicalein-BATMAN_11
Caption: MMP9, IL2, MAPK1, which were considered to be the top 10 hub genes (Table **S6**)  Supplementary Material 6: Table S6. Scores of PPI network by cytoHubba

Genes (10): AKT1, ALOX12, ALOX15, CDK4, CYP1A2, CYP3A4, MAPK1, MMP2, MMP9, PLAU
Column: 12931_2023_2637_MOESM6_ESM.xlsx-Targets_of_baicalein-STITCH_10
Caption: MMP9, IL2, MAPK1, which were considered to be the top 10 hub genes (Table **S6**)  Supplementary Material 6: Table S6. Scores of PPI network by cytoHubba

Genes (103): ABCB1, ABCC1, ABCG2, ACHE, ADORA1, ADORA2A, ADORA3, AHR, AKR1B1, AKR1B10, ALK, ALOX12, ALOX15, ALOX5, AMY1A, APEX1, APP, AR, ARG1, AURKB, AXL, BACE1, BCHE, CA1, CA12, CA2, CA4, CA6, CA7, CA9, CALM1, CBR1, CCNB1, CCNB2, CCNB3, CD38, CDK1, CDK2, CDK5, CDK5R1, CDK6, CFTR, CSNK2A1, CYP19A1, CYP1A1, CYP1B1, EGFR, ESR1, ESR2, ESRRA, FLT3, FYN, GLO1, GPR35, GRK6, GSK3B, HSD17B1, HSD17B2, IGF1R, IKBKB, INSR, KDM4E, KDR, KIT, LCK, MAOA, MAPK3, MAPT, MET, MMP12, MMP2, MMP9, MYLK, NAE1, NOS2, NOX4, NTRK2, OPRD1, PARP1, PFKFB3, PIK3CG, PIM1, PLA2G2A, PLA2G4A, PLK1, PRKDC, PTGS2, PTPN1, PTPRS, SIRT1, SLC22A12, SRC, ST6GAL1, SYK, TACR2, TERT, TNKS, TNKS2, TOP1, TOP2A, TTR, TYR, XDH
Column: 12931_2023_2637_MOESM6_ESM.xlsx-Targets_of_baicalein-SwissTargetPrediction_104
Caption: MMP9, IL2, MAPK1, which were considered to be the top 10 hub genes (Table **S6**)  Supplementary Material 6: Table S6. Scores of PPI network by cytoHubba

Genes (77): ABCB1, ABCC1, ABCG2, ACP1, AHR, AKR1B1, AKR1B10, AKR1C1, AKR1C2, ALOX12, ALOX15, AMY1A, APEX1, APP, AR, CALM1, CBR1, CBS, CDK5R1, COMT, CREB1, CYP1A1, CYP1A2, CYP1B1, CYP2C8, DAO, DAPK1, DBH, DUSP22, ELAVL1, ELAVL3, GLO1, GPR35, GRK6, GSTA1, GSTO1, HSD17B3, HSPA1A, IL2, KCND3, KDM4E, MAOA, MPG, NAE1, NEK6, NLRP3, NOX4, NQO1, NR4A2, NUAK1, ODC1, PCSK7, PGF, POLH, POLI, PON1, PTPN13, PTPN22, PTPN6, PTPN9, PTPRG, PTPRS, SELL, SELP, SIGMAR1, SLC9A1, SMAD3, ST6GAL1, TERT, TNKS, TNKS2, TNNC1, TNNI3, TNNT2, TTR, VEGFA, XDH
Column: 12931_2023_2637_MOESM6_ESM.xlsx-Targets_of_baicalein-SEA_77
Caption: MMP9, IL2, MAPK1, which were considered to be the top 10 hub genes (Table **S6**)  Supplementary Material 6: Table S6. Scores of PPI network by cytoHubba

Genes (58): ABCB1, ABCC1, ACP1, ADORA1, ADORA2A, ADORA3, AKR1B1, AKT1, ALOX15, ALOX5, AMY1A, APEX1, ARG1, CA4, CBR1, CFTR, COMT, CREB1, CYP1A2, CYP3A4, EGFR, ESRRA, FLT3, IL2, KIT, MAOA, MAPK1, MAPK3, MET, MMP12, MMP2, MMP9, MYLK, NLRP3, NOS2, ODC1, PGF, PIK3CG, PLA2G2A, PLA2G4A, PLAU, PLK1, POLH, PPARG, PRKDC, PTGDR2, PTGS1, PTGS2, PTPN6, SELL, SELP, SLC9A1, SMAD3, SRC, SYK, TACR2, TERT, VEGFA
Column: 12931_2023_2637_MOESM6_ESM.xlsx-Common_targets-Gene_name_58
Caption: MMP9, IL2, MAPK1, which were considered to be the top 10 hub genes (Table **S6**)  Supplementary Material 6: Table S6. Scores of PPI network by cytoHubba

Paper: PMC10765748
